Paper: PMC8021926
Gene lists read by software from the paper's tables and supplementary files (Rummagene). Names were converted to human gene symbols, whatever the organism studied; row order is not kept.

Column: fgene-12-571325.nxml--Gene_name
Caption: in cis, the first five and the last three lncRNA-gene pairs were listed in **Table 2**  Differentially expressed lncRNA-gene pairs between high and low egg production groupsTRIM47FOXK2BACH2LOC110359864PPDPFLOC110365815DIP2B
Genes (5): BACH2, FOXK2, DIP2B, PPDPF, TRIM47
